Paper: PMC12820152
Gene lists read by software from the paper's tables and supplementary files (Rummagene). Names were converted to human gene symbols, whatever the organism studied; row order is not kept.

Column: 42003_2025_9340_MOESM3_ESM.xlsx-fig5e-Feature_Name
Genes (918): WDR75, NT5C, TCF7, RAB27A, RPS8, REX1BD, TSPAN14, S100A8, IRF8, ZKSCAN1, FAM50A, PRNP, HM13, RPS9, PRKD2, IPO9, RGS13, ANKRD13A, GPX1, ANKLE2, EZR, SORL1, MZF1, PIM2, KNG1, RPL32, SASH3, RPL9, SOX3, RUBCNL, ATP6V1G1, SLC12A9, SRP14, CORO1A, YPEL5, PRKCSH, PPP6R2, EIF3C, VIM, RPL10A, PLA2G2D, FKBP1A, STK17B, TNFAIP3, TMSB10, HIBCH, ICMT, SEPTIN6, WIZ, CXXC5, IKBKB, CD74, COPS9, RUNX3, PLPP1, PSME1, RFTN1, FCAMR, VCAM1, RPL7L1, NID2, RPL27, CLK2, EMC3, RPL31, MECP2, STXBP2, ZAP70, HDAC10, GSTO1, TIMM17B, RACK1, PIAS2, NFKB2, CPNE5, TMEM59, IGFLR1, CD53, PDCD6, CD99, PRKCB, PCSK7, IL4R, ARHGAP4, SH3BGRL, OPTN, TANGO2, TRIR, CD38, COMT, RFX5, ANXA5, PARP1, AP2S1, FOXP1, RMP64, SRSF6, CDC123, RBX1, ERLEC1, BTF3, IL16, DIAPH1, RPS27, VANGL2, S100A9, VNN2, SEPTIN9, BASP1, BANK1, HS2ST1, COPS6, PATL1, FMNL1, SLC35E2B, CCNI, MAP2K3, RBMX, CALML5, WASHC3, DEF8, ACTR1B, KRT14, SLCO2B1, TLE3, SLC2A3, NUDT3, TBC1D14, ACADVL, SFXN1, LMF2, HOOK3, USP24, MYL6, EIF3G, STAT2, TNRC6B, KMT2A, LYZ, PSMD2, MBNL1, GGA3, FGD6, CAPG, RPS21, CERK, NOL8, ATP5MJ, ITPRIPL2, NEMF, RPL10, INPP5K, BTNL9, LAMTOR2, PPP1R37, EWSR1, TCAP, PCNP, PTMA, INO80D, SS18L1, ARID1B, RNF145, RNF44, CBFB, H1-10, ERP29, NPC2, TXNL4A, USP6NL, SPINT2, TRIM8, TMEM154, MGAT5, PLPP3, CFLAR, TMEM245, NCOA4, TSN, GGA2, GPCPD1, EVL, RBBP4, RNF187, CPNE1, CXCR5, ATL3, TMEM259, SOD1, TADA3, TMEM132D, HACD2, PICALM, CHTF18, TBC1D20, SSR2, SNX6, PCED1B, ABCC3, SF3B1, CD52, CUTA, HMGN1, NDC1, MEF2D, ZNF106, ANKRD44, PDLIM3, NUGGC, RPS23, MEIS1, ZNF33A, UXT, SSNA1, RPL4, RPS12, ATP5PD, RPS19, PWP1, CALM2, RPL23A, XPOT, H3-3A, BCLAF1, CFB, EBF4, TRAF3IP3, COX6C, LSP1, HNRNPH3, BCL6, JAML, YIPF4, EIF5AL1, ASXL1, WDFY4, AGO4, PAXX, GPS1, JCHAIN, GMCL1, HMGA1, CDC37, TIPE1, MDM2, UQCRQ, RPL7, HMGN2, POTEM, EML3, PRKAR2A, PPP1CB, PTPRCAP, MDN1, INO80E, CDC42SE2, LIMD2, RPL35, PDHA1, ARHGAP25, SDHD, TMEM106B, PPM1A, IL17RA, HNRNPA2B1, GSDMD, ARL6IP5, MAF, UBE2Z, EEF2, VGLL4, POLR2B, SFSWAP, TCL1A, SCYL2, EMB, CYBA, TP53INP1, LCP1, ACP5, ACTG1, SRI, ATP13A2, GRSF1, GPNMB, FAM193B, ARL6IP1, APOL3, SPTAN1, GTF3A, GBP2, PTPRF, NKTR, TECR, PREB, MRTO4, GPBP1, PIK3C2B, CIC, RPL18A, SPRR3, TAOK3, YPEL3, HNRNPC, DLST, NOP56, ATP5F1D, MAP3K3, LRRFIP1, NMNAT1, MRPS11, TAF15, NRDC, DST, KDM4C, RABEP2, PSMB9, AP3D1, ARGLU1, SMARCA4, PBXIP1, RPS3, RPS16, LY86, RPS4X, RBM8A, FBXW5, MYBL2, RPL28, RPSA2, PML, VMA22, ACAP1, DHFR, MLEC, DOCK2, STX16, RANBP3, RASGRP2, TENT5C, SAFB, TACC1, HYCC2, MTMR10, MTDH, SOX4, RPL41, HSP90AA1, CR2, LTB, ZRSR2, HNRNPM, COX5A, REXO1, ATP2A3, TBCC, UBE2M, RPS27L, CST3, NUDCD3, TMEM243, PTAFR, CCDC50, PITPNM1, VPS51, GCSAM, PUM2, CIRBP, SERINC3, BRI3BP, TSPO, N4BP2L2, HMCES, MX1, PITRM1, RRAGC, UVRAG, CCL21, RPL37A, ILF3, WARS1, UBE2S, INTS11, RPL17, IDH3A, GID8, S100A6, SMIM14, CD84, WIPI2, PUF60, VEGFB, CSDE1, CYTH1, KRT19, COPRS, ARHGEF18, GTPBP4, EPHX2, KRAS, SWAP70, SRSF4, YIPF3, TESK1, PSMB4, MYBBP1A, GBA2, DYNLRB1, ARHGAP30, DTX1, UFL1, RAP1A, RHOC, GRK3, TMBIM4, RNPEPL1, NDUFA10, MTMR14, LAP3, HNRNPD, CTSZ, SAP18, DDX54, PACS1, RAC2, SPON1, LST1, SZRD1, CYBC1, BRAT1, PIK3CD, CKS2, FBRSL1, RRAS2, CBFA2T3, ATP1A1, RPS18, HECA, FTL, HDGF, TRPC4AP, CDC42BPA, TRAPPC12, KLF13, FHIP2B, RPL18, PABPC4, HHEX, MZB1, RPP30, CHID1, ZDHHC3, MTRR, NBEAL1, SYNGR2, FTH1, FDPS, FNBP4, PCGF3, KLHL36, PPM1K, PTPRT, CXCL14, MYL9, ARPC1B, FCER2, LSM5, TFG, GATM, SLC16A3, KHDRBS1, CDK5RAP3, LRRK2, ZNF121, FAABTP, STAT3, ZNF90, ZBTB11, INPPL1, NUDT21, ZNF791, BORCS6, SEMA4B, SUCLG1, MTHFD1, NDUFA13, SEPTIN7, OGT, ZDHHC5, P4HB, LTF, RPS24, VPREB3, MAP1LC3A, RPL8, GABARAP, ACSBG1, GOLGB1, ENY2, RSRC1, MAN2C1, RBM39, GEN1, UBTF, REST, GOLGA8A, MTCH1, CLK4, SYNCRIP, STK10, DCLRE1C, SLC23A2, OXSR1, NHLRC3, MOV10, HSPA4, PHIP, SIN3A, PRSS22, UBA2, HNRNPA0, FSCN1, TRMT112, PSMA4, C1QB, LPXN, GAPDH, FURIN, USP7, PRRC2B, CELF2, RPS10, FLNB, RPS11, PTP4A2, SLC50A1, USP2, ZBTB38, MSLN, ENO1, SLC35E3, EEF1A1, CLDN4, OGFRL1, RPS15A, ANP32E, SGSM2, SLC35B1, HIKESHI, CCND2, PTPN7, NEK9, EXOC7, FDCSP, HDHD3, RAB5B, SPTBN1, POGK, PCBP1, LPP, KLC1, UBB, EIF1, MTHFR, RBM3, ENSA, XBP1, PGK1, SMIM7, RBM47, HSP90B1, YWHAB, MMD, UCP2, TUBB, RPL13A, NSMCE4A, RPLP1, XAF1, ICAM3, CSF2RB, EMC4, PXK, SLBP, EIF4E, RPL12, MUC16, BIRC2, UBE2V2, RPL39L, PTPRS, PLEKHM2, TRIB2, BRMS1, SON, FGFR3, NCAPH2, PFN1, PTPN6, IL1R2, SSR4, RAD23B, C9orf78, BLK, BRD2, MZT2B, SH3BP2, DFFA, TAP1, TLE5, DNAH2, CNBP, DDX17, CAPZA2, SENP6, CUX1, NDUFB2, PARK7, AGAP1, ARHGAP9, MS4A1, PRDM15, RBM38, NCOR2, KRT16, TRAM1, DERL1, CTSD, DAD1, AMFR, ACTR6, MICAL1, ENTPD6, CLU, BNIP2, ARHGAP26, ARFGEF2, TES, NXN, GALNS, RPL36AL, PHTF2, VPS4A, RPS29, TACSTD2, RSL1D1, TMED8, SMC3, CALML3, ADCY4, RPL13, AHR, PTBP1, ERRFI1, TRPV2, CTDNEP1, AGER, PABPC1, ZNF160, VHL, ORAI2, RHCG, COG4, AKAP8, POLR2G, EMC9, ARPC2, BTG1, RPL36, RPS20, CD82, VPS26B, NR1H3, PUM1, IFNGR2, TSR3, ADAM8, PCBP2, RARRES2, CCDC88B, PRRC2C, SYMPK, RSF1, STMN1, MYO1E, RPS25, MOB3A, SLA, TUBA1A, YBX1, DAXX, GIMAP5, RPSA, METTL21A, NDUFS5, SBNO1, ITPR1, CEBPD, TAPBP, BIRC6, ADAM15, HSPH1, DDX5, SH3GLB1, IL7R, BRD8, TRIM38, AFF1, GSN, ARHGAP45, PPP2CA, SETD5, SESN3, CANX, VAMP2, CTNNA1, CAP1, RPL11, FOXO3, EIF4G1, ATAD3B, ERBB2, POU2F2, SUMO3, ISG15, EAF2, ANP32B, CD79B, ST13, IRF4, ETS1, CD37, LITAF, TMED3, MAPK1IP1L, NDUFV1, RPS6, BAZ2B, DCAF13, RBBP7, CD6, DUSP23, STUB1, TFDP1, BTG2, HNRNPK, PSAP, ADAR, RPL21, DNTTIP1, CCL20, BBLN, DAPP1, DDX6, MBD4, RPS15, HSH2D, SERPINA9, HINT1, CD79A, ERO1B, RBM6, ABHD14B, HSD17B4, NAP1L1, SRSF10, ITM2B, NUCKS1, TMCO1, FUS, NPLOC4, WNT8B, OSBPL9, CADM1, ACAA1, CFL1, CYBB, DDX39A, PTDSS2, PFDN5, TRIM56, DSC2, GMNN, AP5Z1, LARS1, KIAA0319L, FBLN2, SMARCC1, MARCHF7, P4HTM, AFTPH, PTGES, BET1, SYNM, RPL36A, PAPOLA, RBM14, MAGOH, IRF7, C6orf62, EML6, CNOT2, RPL3, HNRNPH1, DERL2, DSP, ACLY, TMEM214, MOB1A, TMED10, DOCK8, SLC35E1, TPD52, TTC3, RPL27A, SPINK5, CYTH4, KTN1, SYVN1, CHST15, PTEN, SMG1, ZNF362, SKIL, BIRC3, NPM1, DCP1A, TUBA1B, EXOC3, PDK1, ERAP2, MSL2, GRB2, RPS5, SH3BGRL3, SFN, ZNF207, PPP4C, NACA, RPL26, PLEKHO1, CXCL13, SNX3, MYO5A, ARPC1A, SEC31A, TPT1, RHEB, CCL19, SAMHD1, CAPN10, PAX1, FNDC3A, ACTB, UBC, ARF3, RASGRP1, LAPTM5, PSMG2, ICOSLG, SLC4A2, SMC4, PPIA, CD19, POLR1A, LRCH3, RPS17, RPL6, UQCRC2, DUSP5, TYMP, GYPC, B2M, NBN, TSPAN31, SLAMF1, SMARCD2, RPRD1B, EIF4A2, CUL4A, TMEM86B, COX7B, H1-0, TAF7, ASCC2, WBP1L, DMAP1, HCK, FYB1, RPLP2, ZMIZ2, VMP1, CD22, MKNK2, ASNS, IFNGR1, DGKA, CHFR, NDUFA2, KMT2E, DNAJA3, MACROH2A1, FCRL1, ATP5MC1, RRP7A, NSMF, COPG1, RPL34, IFITM3, LPAR2, CHTOP, NBPF10, TRIM29, NME1, TRAF4, FPGS, ANKRD13D, FIS1
